Paper: PMC6132874
Source: Rummagene, which extracts columns of genes from supplementary tables. Genes are given as human symbols even where the study used another organism, and not in the table's order.

Column: 467_2018_3958_MOESM3_ESM.docx-0-Gene; 467_2018_3958_MOESM3_ESM.docx-2-Gene; 467_2018_3958_MOESM3_ESM.docx-3-Gene
Caption: (13/36; 36%), indicating enrichment of syndromic forms of NPH-RC in our cohort (Supplementary Table **S1**)  (DOCX 85 kb)
Genes (8): NPHP1, IQCB1, BBS1, BBS10, WDR35, NPHP4, AHI1, OFD1
